Gene lists read by software from the paper's tables and supplementary files (Rummagene). Names were converted to human gene symbols, whatever the organism studied; row order is not kept.

Genes (59): SNX16, GPX2, RPL13A, ZNF470, ZC3H6, PZP, LIMS1, DNAJA2, TMEM120B, SETD9, A2M, KRTAP10-9, IFNGR1, LYSMD1, TSSK3, UGT2B10, GSTM3, BORCS6, TOB2, SPDYE2, HOXA2, TCAF1, PAM, SLC71A2, SDAD1, NCK2, ABHD12B, GNG2, PDE4DIP, SERPIND1, SNAP29, SKIL, ZBED2, PROS1, OR10AD1, GCNT7, VPS37A, DNAJC8, LRRC18, CFAP126, RNF144B, ZNF770, FNDC9, NOL7, SENP1, FGGY, PLA2G10, GNAT2, SPDYE1, ROCK1, UFM1, C3orf62, RGS18, SLC31A1, ZDHHC3, PDCL, PPP3R1, LLPH, TMEM185B
Column: npp201650x1.docx-1-Gene_symbol
Caption: Click here for additional data file

Genes (459): MARCHF8, MINDY1, HAUS4, SLC16A3, NOTCH1, GBP3, RPS15, KRT23, SNX2, TMX4, RPL13A, AHSP, KIAA0232, ZNF260, RFESD, NOL7, EYS, PDE4DIP, SCAP, DENND4A, NQO2, ABHD5, NPEPPS, ZBTB18, TMEM14B, ZNF83, UGT2B7, MAST3, MYH9, CXCL10, ZNF493, TMCC2, SHISA7, HSPB1, DCP1B, BMPR2, LGALS2, TBC1D2B, STX17, NRG1, BOLA3, AIF1, DENND3, CREG1, RGL2, CXCR1, IER3, GPD2, MAEA, SUSD6, CDC42EP2, BPGM, RNF24, TKT, SPDYE1, FCGRT, IFI30, SPATA6, PPME1, TBCEL, TAF1D, IMPA2, SPDYE2, SLC18B1, C5AR1, SLC6A6, COP1, DPEP2, MIMS2, DAPK2, ALPK1, AHCTF1, IGFBP7, ALDH5A1, GNAT2, ATP5F1E, TFDP1, ROCK1, RAB11FIP4, FOS, ANKRD36B, RPH3A, CSF2RA, DNAJC15, COPS2, CEP19, AKT2, BCL2L1, OXER1, FPR2, MAPDA, IL6ST, CLTB, GABPB2, SNAP23, ARAP1, PCGF5, CCSER1, RNF144B, MAGT1, SDAD1, SNX10, SLC71A2, CMAS, PZP, SIPA1L1, ABCG2, WDFY3, ZNF480, FMNL2, KIAA1586, ATG16L2, ADAM8, KLHL2, LIN9, SIRPD, ZC3H6, IFNGR1, USP12, XPO7, SEC62, WNK1, CDK8, ODF2L, FURIN, SORD, PML, NRIP1, TNFAIP6, MME, RNF123, RAB6A, PCMTD1, OSBP2, CD48, ENTPD1, RPL7A, TPGS2, EVI2A, THOC7, PID1, PLSCR4, MYO1F, RNASET2, TRAK2, LRRCC1, BTNL8, PPP4R1, ALDH2, ST6GALNAC2, IGF2BP2, COA6, S1PR4, TMT1A, UFM1, CDC123, ATP6V1A, STK40, GCLC, CD38, BMP2K, TOB2, TALDO1, GAB1, CRISPLD2, PADI4, RBBP8, NCF4, RANBP10, TSSK3, ANP32B, PMAIP1, SIRPB2, ATXN7L1, NLRP12, LYSMD1, CCRL2, LSMEM1, PLCG2, PLEKHG3, NUP62CL, POMP, TMEM43, TRIM13, CDC27, TUBA1A, AQP9, VPS37A, ZNF92, IL5RA, STAP1, IL1RN, MZT2B, TBL1X, BRK1, MPZL3, PLPPR2, SCARB2, CPQ, RANBP9, F2RL1, NCOR2, NR6A1, RBM11, ARSA, PLVAP, MINPP1, HRH2, SGK1, KLHL21, ARHGEF12, SLC44A4, COMMD6, ELL2, TMEM88, RUBCNL, KLF1, ANKRD45, AGO4, S100A8, RPL41, COX16, TENT5A, MCM8, MT1X, KCNRG, SSH2, TUBG1, LPCAT2, SIRPA, PHC2, CRAT, FRAT1, ZBTB34, ATP10A, TECPR2, SLC6A19, C9orf78, PPP1R8, UBQLNL, HEATR5A, HEMGN, PDHX, SLC15A3, OTUD1, RNASEK, PEAK1, TM6SF1, HCST, LPAR6, ZNF675, TMOD1, DNAJC6, RNF187, TNFSF13B, SSBP3, MT-ND6, TMSB10, DDI2, ZNF552, APMAP, TLR6, GIMAP1, NRBF2, ALDH1A1, MXI1, HYCC2, SLC43A2, DUSP1, ZNF467, KREMEN1, STOM, GTPBP2, ACOT13, FRY, RPA2, DNAJA4, LPGAT1, MIDEAS, SLC7A5, REPS2, WDR74, FARSB, HESX1, MMP9, ERGIC1, ZNF441, ZNF79, PGD, RALB, UBAP2, LGALS9C, DNAJC8, ZFAND4, ORM1, SLIRP, MT1F, GLRX5, EIF4A1, SLC4A1, THEM5, CHD9, IDS, ZMAT2, IKBIP, A2M, ATP5MC1, RELL1, SUB1, ADAM19, ELOVL5, DNAJA2, AOC3, CYBRD1, KY, TNFRSF14, SPECC1, CD46, AKAP7, LSM3, ZNF496, MRPS24, SPAG9, TSPAN7, FECH, RASGEF1B, TPST1, CMTM2, PGS1, ITLN1, PISD, SLFN14, ALG13, ERMAP, MARCHF3, KIAA0513, CXCR2, MAFB, SLFN5, TAL1, RASGRP3, SYK, GCA, PRRG4, ABCC4, TBC1D31, PPP3CA, AK5, IL6R, GLT1D1, VSIR, ZNF382, RPL5, NOB1, HK2, EPB41L4A, KNTC1, CLIC2, ADGRE1, PTP4A1, RAB7A, TIMMDC1, STX3, NCF1, PPTC7, PRKAR1A, XKR8, MGST1, ORC3, ABHD12B, ERV3-1, MAP3K3, TFEC, CYREN, KIF13A, ACP1, TTC21A, ECH1, SP110, FAXDC2, ARV1, DEF8, CD69, HBZ, MBOAT1, RNF213, TRAT1, IFI16, CYSLTR2, ZNF587, EXTL3, TBXAS1, KAT2B, MBD6, GNG2, RAB6D, HINT2, SP140, CFAP126, ZMAT1, FAM53C, CYB5R4, SLC2A1, PCMTD2, MGST3, RRM2B, FLOT1, TNFAIP2, ANKH, ZNF185, RNF149, MSRB1, PDK3, MAP4K5, LRRK2, IFI27L2, RAB5B, ZNF737, EEPD1, CD82, ATP5MK, MSMO1, E2F2, NME4, LGALS3, PSTPIP2, ZNF852, TIMM23, GNA12, ARHGAP9, P2RY14, SLC19A1, AZI2, RLIM, CAPNS2, NFIA, SLC46A2, CD14, EPHB4, MARCHF2, PSMA2, TMA7, PLXNC1, PFKFB4, RPS2, PSMB6, PELI1, UBALD1, TRIM38, EEF2, IL1B, ERH, FYB1, PTGS2, GALM, WLS, INPP5A, EPS15L1, LSP1
Column: npp201650x1.docx-3-Gene_Symbol
Caption: Click here for additional data file

Genes (67): PPM1L, STAT1, PF4, PDE5A, DHRS9, TTPAL, B3GNT5, DNAJC25-GNG10, TXNDC16, CD36, GNAZ, GUCY1B1, ITGB5, CD1C, SELP, ELOVL7, PROS1, CXCL16, SMIM5, BEST1, SLC25A37, SLFN12, GP1BA, CAVIN2, JAK3, SHISA5, HIPK3, BEND2, CYSLTR1, MS4A3, MMP8, RTN1, ARRB2, RHCE, JAM3, PAM, HCAR3, FHL1, CSF2RB, H4C4, TREML1, ITGB3, FSTL1, CTDSPL, LGALSL, FANCL, DNM3, LIN7A, ITGA2B, GPSM2, GSTM2, BASP1, SLC12A9, ITGB8, TBC1D9, PRMT2IP, DUSP22, NRGN, F13A1, TSPAN33, RAB27B, C4orf33, PRKAR2B, CMKLR1, MPIG6B, LY6G6F, CKS2
Column: npp201650x1.docx-4-Gene_Symbol
Caption: Click here for additional data file

Genes (246): RNF213, GAPT, PDE4DIP, ANKRD36C, KLRF1, ATP5F1C, GTPBP2, LIN9, SWT1, MZT2B, DNA2, DNAJA4, TRIM10, ZNF496, ANK1, ADAM8, PZP, LPCAT2, SLC15A3, GAGE10, VPS37A, ADGRG1, SFT2D1, SP140, NAIP, KCNRG, FCGRT, AKAP7, LRRC37B, CCSER1, PLPPR2, NT5C3A, MAGT1, FRAT1, RILP, TSSK3, BMP2K, SHISA7, HBZ, NFIA, RPL5, ZNF441, NEDD4L, UFM1, QSER1, RHBDD1, HINT2, TFEC, ATP5MC1, PSMA4, ZNF92, UQCR10, HSPB1, MT-ND6, MAPDA, TRIM38, MAFB, TUBA1A, PRR5L, MYO1F, SLIRP, PPP1R8, ZBTB34, DNAJC8, KNL1, ADD2, CLIC2, UBL5, ZNF852, IGF2BP2, ZWILCH, TALDO1, COMMD6, FMNL2, USP12, GZMH, KLHL21, SUB1, CMAS, NUP62CL, UBQLNL, RPL7A, MIDEAS, KRT23, CLEC4D, TBC1D31, EZH2, DMTN, AGO4, RFESD, TXNDC16, GNG2, COA6, BLZF1, POLR2K, MCM8, ZC3H6, MGST3, E2F2, IFNGR1, LSMEM1, OLFM4, STOM, IFI16, GPD2, KRTAP10-9, SLC71A2, GPR180, TNFAIP2, DNAJB4, ABCB10, ZNF185, TKT, IMPA2, NT5M, UBAC1, KIF14, GIMAP7, CDKN3, TPMT, EIF4A1, THOC7, UGT2B7, TRAPPC5, VAMP8, ZCRB1, COPS2, CRAT, SNX2, ZNF260, RPA2, ZNF79, CRISPLD2, IDS, GATA2, STK40, FLACC1, RCN3, TRAK2, NUCB2, S1PR4, SPECC1, BRIP1, ORC3, SPDYE1, ZNG1E, ARAP1, ORM1, CYSLTR1, RRM2, HCST, DCTN6, TIMMDC1, ARHGAP9, ZFAND4, GNA12, GBP3, TNFSF10, MERTK, PLVAP, SEC14L4, NOL7, ZNF844, LSP1, ELOF1, NRIP1, TENT5A, ASPM, ROCK1, SSB, TPX2, ERH, CCL4, ZNF587, POMP, LYSMD1, LRRCC1, MARCHF2, EXTL3, PPME1, RNF144B, DLGAP5, SUCO, KCNJ2, RANBP10, KY, NSA2, ANP32B, RPL13A, UBAP2, MIMS2, CCDC18, ARV1, ENTPD1, ARHGAP42, PID1, LPAR6, TBCEL, BMPR2, IL18, DNAJC15, PPTC7, TRIM13, XPO7, CD69, NPRL3, GAB1, ALDH2, ZDHHC18, PDHX, EYS, AIF1, TRAT1, RLIM, SLC11A1, SPDYE2, ZNF480, TSPAN7, PCMTD1, MRPS24, NR6A1, EEF2, MMP9, KLRG1, NOTCH1, ZNF675, GPSM2, A2M, DYSF, KIAA1586, MYBL2, GABPB2, BRK1, MAP3K3, BRCA2, SEC62, KIF15, CD48, RPL41, ATAD5, RANBP9, PLSCR4, RNASEK, ARSA, FRY, APOBEC3B
Column: npp201650x1.docx-5-Gene_symbol
Caption: Click here for additional data file

Genes (110): SHISA5, MT1H, TSPAN33, PTAFR, LGALS1, MFAP3L, BASP1, FANCL, XCL2, DNM3, P2RX5, SPATA6, FCRLA, WDFY4, RAB27B, BRI3BP, SHISA4, GFUS, IL5RA, MPIG6B, SLC7A5, FCRL1, FADS2, LIN7A, CD22, NIBAN3, FHL1, MSL1, HLA-DQB1, CTDSPL, RALGPS2, AURKA, SLFN13, SSH2, GUCY1B1, PCSK6, THBD, MAK, SLC8A1, FFAR3, MS4A3, PDLIM1, HIPK3, ALCAM, TTI2, CD24, LY75, STAT1, ARHGAP24, FCRL2, SPIC, AFF3, TRPM6, RPGR, TBC1D9, OSBPL10, H4C4, TREML1, HBD, PTGS1, ASAP2, TMEM255A, PLEKHG1, ABHD5, CD1C, RTN1, RPH3A, MS4A2, PPP3CA, SLC6A19, ERV3-1, ITGB5, PROS1, BANK1, SPARC, THBS1, HEATR5A, RAPGEF2, H3C7, CYSLTR2, PAQR9, ESYT1, GNG11, LGALSL, GRAMD1C, MS4A1, CSGALNACT1, MT1G, BEND2, CD300E, TYMP, AIM2, SELP, THEM5, EHD3, H2BC9, GNAZ, RAB11FIP1, H2BC18, AHSP, CD79A, ZNF860, MT1E, C3AR1, IL13RA1, JAM3, AOC2, CTTN, LILRB4, LGALS2
Column: npp201650x1.docx-6-Gene_symbol
Caption: Click here for additional data file

Paper: PMC4983179
